Gene lists read by software from the paper's tables and supplementary files (Rummagene). Names were converted to human gene symbols, whatever the organism studied; row order is not kept.

Genes (1822): PTBP3, FAM50B, RD3, FCGR2A, EIF5AL1, AOX1, ZFP64, TMEM120A, PWWP2A, CCDC33, GABRP, CUX2, ERH, CLDN24, GSC, SYNDIG1L, KLF5, OR4C45, L3MBTL1, HEATR4, LVRN, CAMSAP1, NTPCR, PTPRU, FAM135B, RHCG, TFCP2L1, ANKS6, LIPC, TSC22D1, TOP3B, SPSB4, NDUFC2, PEPD, MYO10, KLHL2, PAPOLA, QRSL1, LRPAP1, TFAP2C, TMEM233, ASPNAT, ZBTB7C, KCNE1, ZNF594, HEBP2, BPIFB2, MX2, NSG2, SPSB1, KRT72, HS3ST2, KRT34, TRPM1, ABCC4, PTGFRN, SNTB1, MOB2, TEKT3, SPPL2C, KCNK3, SERPINA4, ACOXL, DUOXA2, C22orf42, GJB4, CAMK2N1, ZNF618, ISLR, MAN2B2, TVP23C, SIAH3, TREML1, SHPK, OR52W1, SERGEF, OGDHL, SOX13, FETUB, CACNA1C, KCNK5, RYBP, INSYN2B, ZNF354A, SYT6, FAM124A, SERPINA6, VDR, OR4S1, GLT6D1, CST1, OR4X2, ZFP90, FAM151A, LPCAT1, SETBP1, POTEF, RCVRN, CCDC74B, GRID1, SFMBT2, CCDC177, CYP3A4, CYP4A22, TRIM42, PKNOX2, MED27, TERB2, OR4X1, FIG4, MAPKAP1, TMEM164, TTC23, DAW1, COA7, SPPL2A, CAPN8, GOLM1, KIF6, FRG2C, ARSB, WFS1, MYLK4, STAU2, PLXNA1, NKTR, SERHL2, NTSR2, NDRG1, PIERCE1, ANO1, RADIL, TSPEAR, KRT15, RETREG1, ARSG, ADAMTS7, COL15A1, SLC22A11, GLUL, CDHR3, DRC1, SUCLG2, PCDH8, KRTAP5-11, DCAF4, INSIG1, PKP2, KRTAP10-3, ABLIM2, RFPL2, LPP, ALDH1L1, SLC6A18, CAPN9, ZNF337, POLDIP3, PRKDC, DIS3L2, EP300, HAS3, CDCP2, HMX1, CCDC138, C14orf132, ANKRD34C, MZT2A, CCL15, FCN2, ARFGEF3, SENP1, POLE4, SEC14L3, PIWIL3, FOXL2NB, CDRT4, KBTBD6, KRT77, KIR2DS4, EFHC1, SP110, CHST1, SLC1A1, NOS1, SPIDR, KLHDC7A, FAM209B, PALM2AKAP2, KRT32, CCR8, XKR6, PRR5-ARHGAP8, PBOV1, SP100, DGKG, OR4C3, KATNIP, ISCA1, SSTR2, NAV2, POMGNT2, RAD51B, TSPAN14, FYB2, ATP6V1C1, SND1, SHH, CACNG7, KRT33A, CEBPD, PADI3, KRTAP10-7, ADCY10, MUC20, SLC28A3, CRYL1, SLC22A1, ZNF488, GLDC, SH3PXD2B, PIGL, TG, HEG1, PTGIS, ZFR, SPMIP9, SLC19A1, SLC10A7, RSPH14, CXCR5, ABCC8, FBP2, ZMYM5, SGSM1, HELZ, PSCA, LILRA2, PLAC8, RFLNA, LRGUK, GLP2R, MX1, LOXHD1, PHF2, SHISAL2A, INPP5A, N4BP2, LRRN2, HDC, TPSAB1, SUSD4, POPDC2, ZNF407, RBM28, ARHGAP15, ARK2C, DRD5, CCL26, TPPP, MAP1LC3B2, LBH, SCML4, ZNF503, SPRING1, PDZK1IP1, WSCD1, C1QTNF8, CDRT15, PRELP, KDM4C, OR4B1, HSPB8, UNC5A, NCK2, MYZAP, ARMC9, TUNAR, FAH, MINDY4, NKD1, GASK1A, SIL1, SLC5A3, FMOD, BCL2, ARHGAP8, ZNF879, CENPN, ASPA, TGM4, S100P, STX8, USP6, COL27A1, KLF13, MSH2, POLD3, INMT, GALNT14, C16orf46, BPIFA1, ANKRD6, SERPINE3, CACNA1H, PGPEP1L, CYP4B1, FABP6, SUDS3, MRFAP1L1, ZNF852, INO80C, AGT, SLC12A8, SYNDIG1, ADAMTS17, BLVRA, GPATCH1, SPMIP3, SOX9, SNRK, SPATA22, CYP3A7, SAMD8, DNMBP, ARHGEF4, COL22A1, SPTSSA, AHSG, DYRK1A, FOXO3, KRTAP10-4, KIR3DL2, RPS24, FGFR2, DTNB, FCGR3A, SFTPA2, FCRL6, CYP4X1, ITGB1BP1, RRP7A, DCLK3, CST3, OLFML3, TACSTD2, SMIM12, C21orf140, WDFY1, EHD3, TAFA5, PITX1, ZDHHC3, PLD5, DAB1, GLRX5, PARG, C17orf67, CRACDL, CFAP52, OR10H4, APCDD1L, BRD9, OTOS, OR10H1, GNG4, NOS2, TBC1D1, MTHFD1L, SEC14L4, SEC22C, BOK, TRIB1, HAUS8, AMFR, DENND1A, CALML3, ADK, GMDS, EAPP, FHIP1B, CHRNA6, AK7, SGK1, TBC1D3F, HK3, SLAMF8, RAN, TMEM42, KCNJ11, DDX43, CFAP58, KLHDC8B, DGKI, STEAP3, STMP1, SMPD3, OTULINL, ARC, SLC25A37, PDSS2, PLEKHG3, NRG2, FAM170B, KCNK16, NIM1K, GRIK3, SH2D6, C8B, BPIFA2, MRPS6, LHFPL7, PIBF1, FGF18, PRSS38, BPIFB1, IL3, KRTAP5-7, TLR5, IRAG1, SPTLC1, NUDT19, MROH7, SV2B, RBFOX3, TRPM6, ARHGEF10L, LEP, TCL1A, TNN, CDC42BPA, SLC36A2, TMEM106C, CYP3A7-CYP3A51P, FARP2, NLRP7, ZDHHC11, TMC1, LY6K, STK32C, MRPS22, CLDN18, SPO11, GCOM1, CHRNB3, SERINC5, ASPH, CCL24, KHDC1, CRHR1, STRA6, FAM163A, PROKR2, SMIM14, CYP26B1, CERS3, BPIFB3, CLDN11, CEP63, TBC1D3H, NWD1, NRIP3, NDE1, NFASC, SYNM, AIG1, ATG2B, SPATA6, PPP2R2C, RPH3A, IFT52, SLC35F2, RASGRF1, RASA2, MAP4K4, DISP3, BPIFA3, FAM24B, NHSL1, PSPC1, BOC, SMPD4, VAV2, SLC22A23, NRN1, ADGRA1, USP4, CD2, SERPINA1, FCGR3B, SMIM11, CDH26, PADI1, PDE9A, CCDC180, PRIM2, SLC25A14, DSCAML1, IHO1, CYP4A11, BCL11B, SYT9, RABGEF1, CSF1, FBXO36, KCNF1, CCL16, FAM90A1, WNT9A, RAMP3, CLDN22, ZNF195, NSMCE2, MUC6, C10orf62, SCN5A, FAM209A, CD164, OTOF, ZNF501, AFF2, AOAH, CCL23, FBP1, DOCK1, THBS1, CIB4, ACTR3B, CHMP4B, CYP3A43, DCTN1, ELP1, BRI3BP, CABLES1, DESI2, SVIL, DGAT2, LHFPL2, PDE6A, HOGA1, CACNA1B, TPM4, SLC13A4, EYA2, VTI1A, ZNF197, SMIM20, YTHDF1, LMF1, LARP4, NET1, BSN, CAPN13, ADPRHL1, SPACA1, SLC5A1, SEC31A, LRRC4, SLC22A16, ART5, WLS, SCIMP, RAB7A, TCL1B, KRT78, ELFN1, TCF7L2, GLRA1, C11orf42, VWA5B1, DPPA5, CNBD2, BPIFB6, PAEP, FEZ1, CPPED1, CAB39, KRTAP16-1, AGBL1, ATXN7L1, NINL, MYH7, NRXN2, MTRES1, BRINP1, CCNJL, SRGN, KIAA1143, ZFAND3, PITPNC1, KCNJ6, TMEM63C, VKORC1L1, ACTL7B, NANOS1, LAIR2, SLC9A9, SOX8, SLC4A5, ACOT2, PTPRF, KRTAP29-1, BABAM2, DKK3, TRPV3, TDRD12, KRTAP12-2, PRR23C, BANP, DOCK2, DNAAF1, ELF3, FER1L5, TXN, KCNIP1, METTL24, KIF12, CDCP1, CGNL1, DUSP16, ZFP2, SLC25A33, LMAN2L, NANOGNB, KIF26B, DEFB131A, PRKAG2, CFAP46, SNX20, HRK, B3GNT2, LRFN2, CIT, RTL6, GM2A, ALPK1, DYSF, TARM1, DIO3, ASAP1, KSR2, PTPRN2, TUBA3E, CYP4F11, EIF2AK3, POLR3B, ACSL6, CCDC185, FAM3B, ABCA13, CSNK1A1L, CLVS1, GP6, RCAN1, KRTAP12-1, ANKRD60, RANBP10, ATP6V1C2, LMBR1, WDR37, TPSD1, PRR23B, VLDLR, BRDT, NPS, FGGY, CHDH, GABPB1, GALNT16, ACTR3C, SERPINA3, HK1, SCG2, CLIP4, JCAD, NAV1, CDH22, DNAAF11, GDAP2, AIPL1, GTSF1L, DLK1, MRAS, C13orf42, NT5DC3, GJB5, CNPY1, EDAR, PTPRJ, KRTAP10-5, MZT2B, LILRA1, BPIFB4, PRR23E, TRIM16, SLCO3A1, GALNT18, SSTR5, DAAM2, ANKRD34B, ERICH6B, B3GAT1, ACOT11, WNT3A, PTGR3, ASB1, ATP9A, LDLRAD4, GLB1L3, TBC1D3L, ITSN2, TERT, PTPN11, BCL11A, PCBP3, CFAP418, KCND3, SLC71A2, COL4A1, CLASP1, MYO5B, OR52B2, STOX2, TLL2, KRTAP5-10, PRICKLE2, IGF2R, IL37, INSYN1, CRYBB2, MAD1L1, POR, VIPR1, RARRES2, CCL4, TNR, PKNOX1, CPT2, KIAA0040, KNG1, PDE8A, EXT2, SHANK2, CACNG2, ACKR3, TRIM9, ENOX2, KRTAP10-1, ZDHHC20, DHCR7, PADI4, SLC16A6, KCNK17, NID1, PGBD5, RALGPS1, WWC3, KCNB1, CYP19A1, ZNF467, EXOC4, GRTP1, PRMT8, RRM2, ASIC2, MEIKIN, BAGE5, MYO16, IPCEF1, LRIG1, WWC2, KRT33B, RGMA, SMURF1, BPI, USP31, ADPRH, TTLL11, LSM6, TBC1D3, CNR1, RBM47, RGS8, CPZ, MYOM3, FOXI3, SOX14, VAPB, FAT2, HIRA, GPRC5A, PKP4, ENC1, TCAIM, KRT2, UGCG, MAPT, NMNAT2, SPATA6L, ARHGAP26, ROPN1L, CACUL1, SP140L, CYP2A13, SYT13, ESRRB, TANC1, PDLIM4, UBTD1, PLPP3, TTC9, MAT1A, THAP4, NDUFA10, SLC1A7, XDH, TOLLIP, HRH1, ZNF354C, STK25, BAMBI, KLHL40, CREB3L2, FAM228B, SLC7A14, PTPRE, TLE1, NFU1, PODN, CSNK2A3, JRK, LAMC2, PDIA5, IGSF3, CLCN4, PCSK5, SCNN1B, KHDC3L, RTF2, SLC29A4, FAM20B, C5orf52, RHPN2, C10orf53, ZBTB47, TXNDC2, SPATA31G1, CHST8, KRT36, PXDC1, ZSWIM7, TMEM150C, HMCN2, LRRC3, THBS4, RIC8B, ENTHD1, DPPA3, PCARE, DUSP29, TTC13, IGF1R, IL1A, SHROOM2, UBE3C, KRT19, WWP2, HK2, NEDD9, CST5, TRAPPC9, MAP1LC3C, BECN2, SHLD1, CCDC13, CZIB, SULF2, PRSS37, VSTM4, MYO18B, PPP1CC, ADCY5, SUB1, TTC7A, FOXI1, LILRB4, PPP4R4, CYB5R5, ACOT6, SHQ1, BASP1, EI24, RDH13, RBMX2, BBS10, PYROXD2, ZMYND8, PAX7, VSTM1, MYT1L, C3orf70, NCS1, FGFBP1, INHBB, CPEB4, ACTL8, SCP2D1, POU3F1, ADA2, ADCY1, ADCK1, FCN1, COMMD1, DLGAP3, EPS8L1, KCTD7, CTNNBL1, WDFY4, OPRM1, ZC3H12D, HIVEP3, KRTAP12-3, VCP, KCTD14, MAP3K13, GDF3, ANKRD46, RPS6KA2, TET1, CACNG6, HMGCS1, FAM9B, COL23A1, HRH4, FAM181A, LCN1, SLC41A3, JAKMIP3, ADCY8, TLK2, KANSL3, GGTLC1, MFSD11, TNIK, SLC39A11, TBC1D3K, MAPK9, TRPV1, GPR6, CHRNA9, CPAMD8, NKX6-2, SQOR, LYRM1, OR10H5, ANO10, TENM4, FBXW10B, PAPOLB, LINGO1, PFKFB3, B3GALT1, ARMS2, KLHL29, BICDL1, PODXL, ZNF454, AAK1, SLC35B4, NBAS, OR9A4, TRIM4, KRT3, NCR1, KCNK9, SH2D4B, DUOX1, VGLL4, THADA, PHACTR3, LRMDA, AGBL4, SEC14L6, NANP, HHLA1, ATP1A1, CEP164, STK39, ACTN1, HTR3B, TRIML2, GAN, GTPBP4, SNX29, CATSPER3, KHDC1L, ACOT1, ART1, KIAA1191, CYP2A7, CA6, FCAR, CYP3A5, HOPX, CTNS, CDH23, TENT5C, KCNC1, XYLT1, PHLDA1, SRRM4, ZBTB2, HEBP1, TC2N, RBM20, ZFAT, DENND2B, TCEANC2, SEL1L3, GRAMD1B, EXOC6, KANK4, KIAA1549L, CCR4, PIK3CB, CLEC4C, MOGAT2, KRT1, DAPK2, ADAM19, HTRA1, CEMIP, RIN2, MESD, NPEPL1, BDKRB2, IDI2, SPACA3, SLC35F3, ABHD18, OCLN, TMEM273, ZNF717, LCN9, RAB39A, NME9, LY86, SUN5, CTSH, SCD5, CORO2B, PRKAR2A, SFRP1, GPR119, LIPH, SDK2, OC90, ARMC8, EIPR1, MTPN, SLC1A2, C1orf198, BAGE, KRTAP10-6, SLC18A3, DMBT1, RBKS, FBLN5, RBP3, CUX1, ARHGAP31, BCAS3, SOHLH1, GRK7, LYST, RFC5, CHRNA10, HAPLN3, TRAM2, CNGA4, MED15, SOBP, LILRB1, CPLX2, CPSF2, KRT37, SLIT3, MINAR1, GADD45G, ZNF438, OSBPL11, IFNLR1, LAMC1, MEAK7, DUOXA1, PRIMA1, LAMB2, FCRLA, KCNG1, TBC1D8, DYDC2, NPHP4, THNSL2, NKX3-1, YIPF4, LYZL4, KRT31, MRFAP1, KRT76, EEFSEC, TMEM40, PANK3, CCKBR, HRG, ASAP2, CST4, MYOD1, PPM1H, SLA, ECRG4, C9orf57, ELMO1, RBAK-RBAKDN, LARP1B, OOEP, RNF32, NCOR2, SLC19A3, KCNG4, SLC36A3, FRMD3, CBY2, AQP1, PKP1, PRKCB, TLN2, CUZD1, CHD7, COL13A1, ZNF648, COQ7, CAPN14, HIP1, GPR143, KCNK12, TMEM178B, CAND2, TRIO, ADORA2B, MRC2, SCUBE2, CIMIP1, FER1L6, CACNB4, UNC79, RAB31, PACRG, KRTAP12-4, ALX4, FAM186A, SERPINA2, NKAIN1, BRSK2, CBS, GJA4, AMBP, SIN3B, FICD, PXYLP1, ACOT4, SLC7A9, TBXAS1, CENPV, TAB2, MTHFD2, FBXO21, COBL, GLB1L2, MICAL2, CX3CR1, TIMP4, CLK4, USP43, ATG7, TMEM35B, CTBP2, ADAMTS14, TBC1D22A, TMEM192, MMD2, TNFRSF19, ANKRD2, OGDH, SLIT1, TAS1R2, TMEM98, SYN2, SCN3B, AFAP1, HSPA6, HTR5A, SDK1, KIR3DL1, SGK2, PLXNA2, BDH1, TMEM132E, GK3, TPSG1, LRRC61, ZNF232, KLHL6, SFSWAP, GALNT11, GJB6, BAGE4, CCRL2, GAL3ST1, DNAH3, CDK5RAP1, TAS2R38, FBN1, SLC6A19, TVP23C-CDRT4, KRTAP10-11, CST2, TRANK1, TOX2, RHBDD2, DMXL2, TRERF1, CALN1, SLC22A3, ACAN, KCNQ5, OMA1, GJB3, PRDM11, COG7, IGLL5, OR2AE1, COL2A1, CCDC74A, EEPD1, TRABD2B, FSIP1, FHIT, CNMD, PKD1L1, CD93, DIRAS2, KAT6B, LPIN1, TRIM71, PRR5, PKD1L2, MIPEP, TSGA10, MICU1, PCNX2, F2RL3, COL4A2, LRRC18, PLEKHD1, DUSP5, GNAZ, COX17, ROPN1B, FOXO1, SP140, KY, BEND3, MRPS24, GNGT2, FSTL4, BCO1, ABHD5, SLC6A3, ENTPD1, RFX4, CRYBB3, SIMC1, ST3GAL5, POMT2, FAM107B, FGFR1, CACNA1I, VSIG8, PAX5, ROR2, USP47, ANLN, ADARB2, KRT35, SHISA9, CD38, GNAS, HCN4, KCNT1, TMEM38A, TOGARAM2, ZNF286A, MGAT5B, HIPK1, APBB2, CCL20, MRPL45, EPB41L1, CECR2, ABI3, UBASH3A, ANKMY1, TRPM2, TPSB2, ITSN1, SPZ1, C6orf52, NADSYN1, DACT1, PSAPL1, RAD17, TREML2, CYP4F2, CRACR2A, ATP11A, TNFRSF11A, RGCC, RASGEF1C, P4HA2, ABAT, KRT73, TUBA3D, GRB10, IL1B, SLC2A9, MOCS1, EHMT1, URGCP-MRPS24, ADGRD1, IL17RB, CCR3, MYH6, MAP2K1, CMKLR1, CALML5, KCNMB2, C1QL2, TMEM41A, CIMIP7, RNFT2, CACNA1D, OBP2A, NECTIN1, TMPRSS3, ZNF703, XRCC2, NTN1, DDX11, COX10, ZNF660, EFR3A, OLFM1, FCGR2C, NEB, GPR78, AP2A2, AKAP12, RAB20, ATXN1, SLCO5A1, GRM6, GOLGA7, SMYD3, ITGA9, OR4A47, PPEF2, DAPL1, DLGAP4, CAMTA1, TAF1C, SLC35D4, MUC4, PPP2R2A, EFR3B, SLC25A26, CCL14, CYP2F1, NGB, TFF1, B4GALNT2, RALGPS2, FAM151B, DNAJB6, ADCYAP1R1, BRD1, CFAP53, NDUFC2-KCTD14, SPIC, TIAM2, TSHZ2, PPFIBP2, CCR5, POLN, TYW1, NPY4R, ANKRD55, OLFML1, HHATL, TWIST2, RPP40, TACC2, GINS1, ALG1L2, MUC5AC, SLC9A3, ANTXRL, KCNV2, INSC, GNA14, TBC1D3C, SH3RF3, NAAA, CAMK1D, DENND2A, ATMIN, NEU2, OR10H3, CRHR2, TCF7L1, TMEM132B, SLC45A1, MAP4, B3GNT7, GUSB, CACNA1E, PCNX1, POLR1A, C9orf153, IGSF21, CYP2B6, FRMD4A, SERPINA12, GCNT7, BEND5, GLI2, FSAF1, DNAJB5, TGFA, SLC26A8, ZNF354B, SLC25A20, KIR3DL3, PATJ, DNAH17, C10orf120, TFF2, DLEU7, ZDHHC14, STAB2, ING2, ANKRD18A, KIFBP, URGCP, RUNX2, L1TD1, GLDN, TIPE3, TRIML1, SNORC, TMED3, RBM19, ADRA2C, SNX18, LYRM9, LNPK, GYPC, ADAMTS9, GNG13, STUM, GDA, GPC1, ARNT2, ZSCAN25, CLEC5A, SLC28A1, SLC24A3, KIRREL3, ST20-MTHFS, CD80, MYH11, RANBP17, CLMN, ZFP42, SYT15, RPL27A, ZMIZ2, TICRR, ACTN2, MTX3, HDAC4, OTOG, OR56B4, ZKSCAN7, GAS7, THRSP, PPP2R2D, CLPTM1L, BDKRB1, SAP130, IL22RA1, SRGAP3, MFGE8, PCDH1, TBX5, SLC22A2, SUSD1, MGAM, CCN6, GRM4, KRTAP10-2, UBE2G2, PLXNA4, PRKCE, ZFYVE1, GPCPD1, ACTR3, SORCS3, BCL2A1, SALL4, TMEM72, COL18A1, KCNMA1, RELL1, BORCS5, THEM6, DCAF5, CREG2, DPP6, RBM25, CYP4Z1, DUSP28, ABTB2, TPTE, ADAD2, DPYSL4, VPS8, WFDC1, KPNA7, PRDM14, TRAPPC12, CHST2, SYNE3, NOS1AP, AGK, CHTF18, AP1S3, ATP2C2, SMIM7, HS1BP3, FCGR2B, GPRC5D, SLC6A1, DYDC1, SERPINA11, SERPINA5, BARX1, SLC24A4, SPINK2, OR10H2, FAM228A, HECW1, DHRS7C, GNAO1, CST7, SCNN1G, ST6GAL1, C3orf62, ZNF445, KRTAP10-12, RGSL1, ZNF705A, MAP6, SIPA1L2, HKDC1, CACNG3, MAB21L3, GMPR, GDF10, KRT13, GLB1, TBC1D26, NSMCE4A, CLEC4A, KRTAP10-9, KRTAP5-8, ODF1, SOX30, PDE8B, ALK, SFTPA1, RTL1, CEP72, RFX8, PRKAB1, MAP3K9, CD101, RDH10, KIAA1671, KLF17, SERPINA9, TOR1AIP2, LBP, ANTXR1, ADD2, PRR23A, CYP2S1, PRKCA, CHRDL2, TP53I3, MPZL1, RNASEL, LTF, KRT79, SLC25A16, CCK, STX16, GCSH, GPX7, ALDH1B1, CTIF, VWA8, LAMP1, CTNNA1, TREM1, POU5F1B, CD276, ATP2B2, ZFP3, TBATA, COP1, CCDC63, RBAK, WSCD2, EXOC3, TMC7, MRPL33, MEGF11, ANGPTL2, OLFM4, TYW1B, MSX2, MRPS2, KRT4, FRAS1, COQ8A, BCL9L, TSPAN11, PSEN2, TACR1, NLRC4, CIMAP2, RPL31, CCDC71, COL5A1, NRXN3, NTRK3, ABTB3, OSCAR, FAM168B, BAGE3, NLRP2, EAF1, CHAT, TREM2, GABRR2, IGF2BP1, SLC22A12, CACNG8, DUOX2, KRTAP17-1, SLC4A8, HYDIN, CLTCL1, SERPINA10, OSBPL10, ZBTB35, KRTAP5-9, GFPT2, MYBL2, KBTBD7, KIF21B, RPS6KA4, GCNT2, TREML4, ADGRB1, DHCR24, TNRC18, LYRM4, HMGB1, INAVA, ACTL7A, CFAP45, TMPRSS2, GDF2, OPTC, SPTB, HRH2, CCL18, TANGO6, ROR1, KCNQ3, CCND3, PRKCG, CCDC60, ALPK3, PFN4, CIMIP2C, SORCS2, HTR3A, AOPEP, PPP1R3G, KIR2DL1, ZNF770, SFTPD, FARS2, NANOG, LINS1, KIR2DL4, SMKR1, PLB1, TRMT44, NCAPG2, AP5Z1, PHF21B, BIN1, SLC2A10, GABBR2, CCN4, LINC02210-CRHR1, IGFBPL1, FBXW8, C8A, CEP89, BMP7, DDO, BNIP3, GHRHR, TBL1X, MUC2, MSH6, KRABD3, TTC7B, CCR2, BCAR3, KIR2DL3, SORD, DISC1, SEZ6L, LTBP1, RHOU, ALDH4A1, FOXN3, TRIM67, GREB1, DAB2IP, SV2C, CYP2A6, SLC6A11, DHFR, CLSTN2, SLC22A4, GALNT2, ALDH8A1, KIF15, REC114, BTBD16, PLA1A, IL6ST, KRT38, ITPKB, CTXND1, ANXA3, CSGALNACT1, KRTAP10-10, SLC27A2, CNTN2, MSRA, TSNARE1, COG3, AACS, NOL10, KPNA2, GSG1L, FUT8, DERL1, ZHX2, GPRIN2, ADAMTS2, MARVELD2, FAAP24, RNGTT, TGFBR3, USP28, DTD1, FAM180A, COLQ, GRIK4, CCL3, C9orf152, FAM53A, GALNTL5, CDK5RAP2, CDH1, NGEF, NPAS2, GLIS3, STPG4, KRTAP10-8, CCT8L2, USH1C, CDH3, BTBD9, TTC8
Column: pone.0173723.s008.xlsx-A_genes_in_dLOCKs-CD34_granulocytes_alpha0dot95
Caption: Table A in **S7 Table**  Gene sets.This file contains ten tables labeled A–D.(XLSX)  Click here for additional data file

Genes (473): MSRA, SLC22A11, GLI2, BCO1, GAS7, PRR23C, STK32C, CCR3, SLC22A2, TTC8, LPP, COL27A1, BPIFB3, CATSPER3, ABTB3, CEBPD, KCNC1, KRTAP12-3, FRMD3, RBM28, SERPINA1, LOXHD1, NLRP7, MAN2B2, RPS6KA4, SIPA1L2, SDK1, ZNF286A, CDH1, SUN5, CACNA1E, PITX1, LYST, CHRNA6, FBXO21, FRMD4A, FYB2, TENM4, CCRL2, ZSWIM7, PLXNA4, RASGRF1, KRTAP12-2, KRTAP10-7, SPO11, SNX29, TRERF1, MYT1L, GALNT18, DMXL2, TBC1D26, SERPINA5, ADRA2C, KRTAP10-10, NOS1, THEM6, ATXN1, KIR3DL2, ITGA9, TRPM2, SRGAP3, MAP1LC3B2, COL5A1, DGKG, FSTL4, ARHGAP26, CLASP1, ADCY8, DUSP28, ENTPD1, KRTAP10-3, RPS24, ACTR3B, CCL20, CRACR2A, PRKCE, ATP2C2, HMX1, NCR1, KRT76, XRCC2, MYO10, XDH, ATMIN, GAN, KSR2, PPM1H, TLK2, PPP2R2D, KRTAP10-2, SORCS2, CTSH, LCN9, LEP, KRT4, GALNT14, HK3, KRT3, ITGB1BP1, SHANK2, DPYSL4, CIT, BICDL1, FAM135B, SLC22A3, MRPS22, PRKCB, GPR143, JRK, SORCS3, SHROOM2, EIPR1, SOHLH1, SLC13A4, FCAR, HAS3, BTBD9, PIERCE1, OR9A4, BIN1, TLR5, ARHGEF4, ADGRB1, OLFM1, FARS2, BRINP1, MEAK7, AMBP, LCN1, TVP23C, DRD5, RTF2, RARRES2, MRPS2, EPS8L1, MEGF11, KRTAP10-4, PPP2R2C, LRRC61, TGFBR3, GALNT11, KIF6, GLT6D1, TRAPPC12, PITPNC1, CCR5, GLB1, S100P, OMA1, SLC6A1, ZHX2, RPS6KA2, DISC1, KRTAP12-1, LMBR1, RFC5, GTSF1L, SERPINA9, GPR78, GMPR, SPIDR, SSTR2, SH3RF3, AOAH, GALNT2, NFASC, QRSL1, PRR23E, NOS1AP, AOPEP, FCN2, GSG1L, SH2D4B, KRT73, DHCR7, SLC22A12, STMP1, BMP7, NRN1, CDRT4, CPZ, PIK3CB, TRIB1, FOXI1, TBXAS1, RALGPS1, LRRC3, NLRP2, EXOC3, KRTAP12-4, TACC2, SERPINA11, SLC28A3, IFT52, CACNA1B, ANLN, NMNAT2, BEND3, CACNG3, PPP4R4, TMEM132E, WWC3, DOCK2, FAM9B, BPIFA2, CAPN8, ANKRD60, SLC9A3, USP43, BPIFB4, ANKMY1, BRDT, TSPEAR, TFAP2C, IGF2R, BTBD16, SULF2, FBXW10B, ADAMTS17, SLC39A11, GLP2R, SERPINA12, MRC2, OBP2A, SERPINA4, FOXL2NB, RBFOX3, KRT72, BPIFA1, COMMD1, C8B, SND1, DHRS7C, HDAC4, KCNK5, BNIP3, SLC6A11, MRFAP1, KCNK9, ELMO1, GCSH, SUSD4, ADORA2B, NCK2, FAM90A1, PANK3, KATNIP, CHRNB3, BRD1, SERPINA3, KRTAP10-12, AIPL1, TANGO6, NT5DC3, CEP72, RETREG1, LRRC4, TAS2R38, FCN1, SERPINA10, ABLIM2, OTOS, STAB2, MTRES1, TBC1D1, FAM209B, CAPN14, AP1S3, BPIFB2, ASAP2, SPTLC1, RDH13, RNF32, BPIFB1, RPL27A, EEPD1, CPPED1, KRT2, BRD9, GRIK4, OLFM4, DENND2B, DERL1, SLC22A1, KIR2DL4, WSCD1, GSC, CFAP58, DAW1, RCVRN, GRIK3, FAM168B, CIMIP1, COL13A1, PKP4, ACKR3, DNAJB6, FAM209A, KCNK17, KRT77, PRSS37, KRTAP10-11, PRR23A, COL23A1, TRIM71, CPEB4, DAPL1, CPSF2, DYSF, COL22A1, TRAPPC9, TSNARE1, KRTAP10-1, TFCP2L1, KIR3DL3, KCNK16, MED27, KRTAP10-8, UNC5A, SMPD3, CLEC4A, ACTR3C, PSCA, DAB1, GLDN, GP6, MRFAP1L1, ZNF648, EHMT1, TBC1D22A, TXNDC2, MYBL2, VGLL4, WFS1, JAKMIP3, ZNF618, NRXN2, ASAP1, CPLX2, SPMIP3, INSYN2B, KLF13, AFAP1, STOX2, PAEP, SLC24A4, ARK2C, PODXL, SHISA9, TPPP, TANC1, SLC2A9, SPZ1, NEDD9, CFAP52, CDH3, DAPK2, FAM180A, PSAPL1, TBL1X, CENPN, CCDC138, ZFP90, CAPN13, KRTAP10-6, PCDH8, WFDC1, RHOU, PLXNA1, BCL11B, LAMC1, KRT78, CAMSAP1, SERPINA2, RBM19, GPC1, KIR3DL1, MTPN, KRTAP10-5, LRMDA, TAFA5, CACNA1C, KIF12, COL15A1, ANGPTL2, INHBB, TEKT3, SLIT3, CNTN2, PRKDC, LTF, MYOD1, SERGEF, SLC19A3, ROR2, DEFB131A, ARC, CDK5RAP1, FOXN3, PTPRN2, LY6K, CNMD, TSPAN14, RBM47, TMED3, CDK5RAP2, MGAM, EDAR, TRMT44, ATP2B2, SLCO3A1, CLCN4, ZFAND3, TLN2, DPP6, SHH, KIR2DL1, ANKRD34C, KRT79, SERINC5, CHRNA9, KRT1, UBE2G2, GYPC, PCBP3, BPIFB6, SERPINA6, KIR2DL3, ZNF705A, RYBP, DSCAML1, CYP19A1, NTRK3, ZDHHC11, BPIFA3, RAB31, CCR2, NID1, HRH1, PRR23B, TOX2, TRPM1, CLEC5A, EHD3, WDFY1, C16orf46, PRKAG2, SLC24A3, KRTAP10-9, PRMT8, TVP23C-CDRT4, GALNTL5, LAMC2, KCNT1, ATG7, CSNK2A3, TRIM16, B3GNT2, LINS1, PKD1L2, CCR4, LRPAP1, CERS3, GCNT7, NSMCE4A, C8A, SCG2, ZNF503, CCDC185, KIR2DS4, ECRG4, KCNMA1, ZBTB7C
Column: pone.0173723.s008.xlsx-A_genes_in_dLOCKs-CD34_granulocyte_alpha0dot99
Caption: Table A in **S7 Table**  Gene sets.This file contains ten tables labeled A–D.(XLSX)  Click here for additional data file

Paper: PMC5354391 (part 10 of 19)
